Paper: PMC9853303
Source: Rummagene, which extracts columns of genes from supplementary tables. Genes are given as human symbols even where the study used another organism, and not in the table's order.

Column: fcvm-09-1036096.nxml--TF_name
Caption: formation (77). Heterozygous germline missense mutations in KLF2 have recently been associated with HPAH (**Table 2**)  Genetic variants in transcription factors associated with PAH pathogenesisHGNC:6774HGNC:11603HGNC:18122HGNC:6767HGNC:6770HGNC:6347
Genes (29): CREB1 EGR1 ELK1 EPAS1 FOXM1 FOXO1 GATA6 HES5 HIF1A HMGA1 JUN KLF2 KLF4 KLF5 MSX1 MYC MYEF2 POU5F1 RUNX1 RUNX2 SMAD3 SNAI2 SOX17 STAT1 STAT3 TBX4 TFAM TWIST1 ZNF740

Column: fcvm-09-1036096.nxml--Gene_symbol; fcvm-09-1036096.nxml--Identifier
Genes (6): KLF2 SMAD1 SMAD4 SMAD9 SOX17 TBX4
